Paper: PMC10520535
Gene lists read by software from the paper's tables and supplementary files (Rummagene). Names were converted to human gene symbols, whatever the organism studied; row order is not kept.

Column: mmc1.docx-0-Antigen
Caption: Supplementary Data
Genes (33): B3GAT1 CCR1 CCR10 CCR2 CCR3 CCR4 CCR5 CCR6 CCR7 CCR8 CCR9 CCRL2 CD14 CD19 CMKLR1 CX3CR1 CXCR1 CXCR2 CXCR3 CXCR4 CXCR5 CXCR6 ICAM3 ITGB2 KIR2DL1 KIR2DL3 KIR3DL1 KLRC1 KLRC2 NCAM1 SELL SELPLG XCR1
